Paper: PMC10679924
Gene lists read by software from the paper's tables and supplementary files (Rummagene). Names were converted to human gene symbols, whatever the organism studied; row order is not kept.

Column: DataSheet1.docx-0-GeneSymbol
Caption: Click here for additional data file
Genes (36): ATG2A, BAD, BKGD, CACNA1E, CCNG2, CD200, CNTRL, COL17A1, CYRIB, FOXN1, FXYD3, IGSF6, JPH2, KLC2, LHPP, MAP4, MAPKAP1, MID1, MPST, MTCH2, NXNL1, ORM2, PCOLCE, PIEZO2, PKP3, POSTN, RARRES2, RBM12B, RBM44, SLX9, SMC1A, STAT3, TMEM184C, UBASH3B, WNT10B, ZDHHC24

Column: DataSheet1.docx-1-GeneSymbol
Caption: Click here for additional data file
Genes (38): ACTN2, CAVIN1, CCDC149, CD163L1, CD2, CDH20, CEP295, CNTNAP5, COL8A2, CRMP1, DEF6, EVI5L, FGF4, IPO5, KIF20B, LMNTD1, LYZL1, MAP7, NAP1L5, NES, PFDN2, POU2F2, PROKR1, PTF1A, PWWP2A, RAP1GAP, RIBC1, RICTOR, SELENOK, SLC22A1, TAF8, TMEM130, UBE2Z, UBQLN3, USP22, VSTM4, ZNF561, ZNRF3
